Paper: PMC8687521
Source: Rummagene, which extracts columns of genes from supplementary tables. Genes are given as human symbols even where the study used another organism, and not in the table's order.

Column: ijgm-14-9873.nxml--Targets
Caption: edges between nodes in a network and the top 10 targets are shown in **Table 1**  The Top 10 Degree Genes in HLJDD-COVID-19 Target NetworkRELAIL6IL1BMAPK14CXCL8MAPK1IL4IL10IL2MAPK8
Genes (10): CXCL8, IL10, IL1B, IL2, IL4, IL6, MAPK1, MAPK14, MAPK8, RELA
